Gene lists read by software from the paper's tables and supplementary files (Rummagene). Names were converted to human gene symbols, whatever the organism studied; row order is not kept.

Genes (11): CISD2 FANCA FANCL GATA2 LMBRD1 PALB2 PRKCD RPS10 SBF2 STXBP2 VPS45
Column: DataSheet_1.docx-2-ABCD4
Caption: cells and neutrophils with no periodic changes, mild anemia, and normal platelet count ( **Supplementary Table 1**)  Click here for additional data file

Genes (10): CLPB FANCB FANCM GFI1 LYST PAX5 RAB27A RPS17 SLC35A1 WAS
Column: DataSheet_1.docx-2-AGA
Caption: cells and neutrophils with no periodic changes, mild anemia, and normal platelet count ( **Supplementary Table 1**)  Click here for additional data file

Genes (10): CSF3R FANCC FAS GRK3 MLPH PCCA RPS19 SLC37A4 TCIRG1 WFS1
Column: DataSheet_1.docx-2-AP3B1
Caption: cells and neutrophils with no periodic changes, mild anemia, and normal platelet count ( **Supplementary Table 1**)  Click here for additional data file

Genes (10): CTLA4 FANCD2 FASLG GSS MMAA PCCB RPL11 RPS24 SLC46A1 TCN2
Column: DataSheet_1.docx-2-BRCA2
Caption: cells and neutrophils with no periodic changes, mild anemia, and normal platelet count ( **Supplementary Table 1**)  Click here for additional data file

Genes (10): CXCR4 FANCE FCGR3B HAX1 MMAB PGM3 RPL15 RPS26 SLX4 UBE2T
Column: DataSheet_1.docx-2-BRIP1
Caption: cells and neutrophils with no periodic changes, mild anemia, and normal platelet count ( **Supplementary Table 1**)  Click here for additional data file

Genes (10): DNM2 FANCF FMO3 JAGN1 MMACHC PNP RPL26 RPS29 SMARCAL1 UNC13D
Column: DataSheet_1.docx-2-CASP10
Caption: cells and neutrophils with no periodic changes, mild anemia, and normal platelet count ( **Supplementary Table 1**)  Click here for additional data file

Genes (10): ELANE FANCG G6PC3 KRAS MYO5A PRF1 RPL35A RPS7 STK4 USB1
Column: DataSheet_1.docx-2-CD40
Caption: cells and neutrophils with no periodic changes, mild anemia, and normal platelet count ( **Supplementary Table 1**)  Click here for additional data file

Genes (10): ERCC4 FANCI GATA1 LAMTOR2 NRAS PRKCD RPL5 SBDS STX11 VPS13B
Column: DataSheet_1.docx-2-CD40LG
Caption: cells and neutrophils with no periodic changes, mild anemia, and normal platelet count ( **Supplementary Table 1**)  Click here for additional data file

Paper: PMC9043559
